Paper: PMC7991997
Source: Rummagene, which extracts columns of genes from supplementary tables. Genes are given as human symbols even where the study used another organism, and not in the table's order.

Column: fimmu-12-634832.nxml--Unnamed_0
Caption: square estimation (28). The estimates for nine analytes that were significant are shown in **Table 3**  Model estimates from the univariate non-parametric model to investigate the association between the mean viral load of volunteers and the concentration of proteins in peripheral bloodGM-CSFMIP1αIL-8IFN-γIL-2IL-13IL-17CIL-9IL-31
Genes (30): IL4, VEGFC, CCL13, IL27, CRP, IL5, VCAM1, CXCL10, IL15, IL17A, IL3, IL10, IL7, IL2, IL17C, CCL17, ICAM1, VEGFD, PIGF, IL17B, IL31, IL22, IL6, IL13, CCL2, VEGFA, IL9, TSLP, TNF, IL17D

Column: fimmu-12-634832.nxml--Protein
Genes (5): IL9, IL13, IL31, IL2, IL17C
